Paper: PMC8930255
Gene lists read by software from the paper's tables and supplementary files (Rummagene). Names were converted to human gene symbols, whatever the organism studied; row order is not kept.

Column: DM2022-4627845.nxml--Target_genes
Caption: mRNA expression was determined using the 2-△△CT method. The primers used are shown in **Table 1**  Primers used for RT-PCRsNLRP1TNFαCASP1CASP9PRKACAGAPDH
Genes (6): CASP1 CASP9 GAPDH NLRP1 PRKACA TNF
